Gene lists read by software from the paper's tables and supplementary files (Rummagene). Names were converted to human gene symbols, whatever the organism studied; row order is not kept.

Genes (8): BIRC5 CCND1 CDH1 CITED1 DPP4 LGALS3 MET TFF3
Column: 1756-6614-4-11.nxml--Gene_protein_name

Paper: PMC3155827
